Source: Rummagene, which extracts columns of genes from supplementary tables. Genes are given as human symbols even where the study used another organism, and not in the table's order.

Genes (6): CXCL10 CCL17 CCL8 CCL1 CCL5 CCL2
Column: iovs-61-11-30.nxml--Unnamed_0
Caption: The serum values of 15 cytokines (IL-1α, IL-1β, IL-2, IL-4, IL-5, IL-6, IL-10, IL-12p70, IL-1**3**)  Serum Chemokine Levels in the Control Subjects and Patients With RPEotaxinGro-αI-309IL-8IP-10MCP-1MCP-2RANTESTARC

Paper: PMC7500140
